Paper: PMC5818153
Gene lists read by software from the paper's tables and supplementary files (Rummagene). Names were converted to human gene symbols, whatever the organism studied; row order is not kept.

Column: v1.xml-Table_1-Enzyme
Genes (10): ASAH1, AGXT, DES, CERT1, SGPL1, CERS1, SPHK1, CERK, CERS6, SPHK2
